Paper: PMC4757748
Source: Rummagene, which extracts columns of genes from supplementary tables. Genes are given as human symbols even where the study used another organism, and not in the table's order.

Column: 9816072.f1.xlsx-A-Supplemental_Table_1A
Caption: Supplementary Table: Differentially expressed genes present in all groups investigated (A)and their classification into protein functions and classes (B)
Genes (116): PROM1, PIP4P2, CD1C, GPR174, CXXC4, BHMT, HTR3C, MSH4, OR8U8, UGT2B11, MTLN, CADPS, WFDC1, RCVRN, GABRB2, KCNK13, GRIA4, SDK1, ABCC2, XAGE3, CPXCR1, F2, RBFOX3, OR52E8, KLRC1, RPS6KL1, C5orf52, TAFA1, PRDX2, PPEF1, RALYL, TACR3, HTN3, PLCH1, TXNDC8, TOGARAM2, JAKMIP2, S1PR3, FAM47C, CLMP, ANKRD31, APOA2, HFM1, MGAM, ZFYVE28, PABPC5, TRPC7, ANKRD62, SLC23A1, TRPM6, ANKDD1B, RNF175, SNX24, A4GNT, AGMAT, ACKR5, LRRC39, OR5L1, OR52H1, CXorf66, SRPX, SPINT4, OXR1, COL6A5, SFRP5, RYR2, FOXP3, ZNRF4, PCK2, GCNT7, MYT1L, CNOT2, OR52E2, CHRNA3, C10orf71, MICU1, EYS, TMEM200C, WBP2NL, TMPRSS15, STXBP5L, BLID, GNAZ, ABCC9, GUCY1B1, TRPC1, PLA2G7, RIPPLY3, AADACL4, STIM2, OR8K1, OR6B1, KBTBD12, TUT7, SLC3A1, CT45A1, ZP2, SI, ADGRL3, IL13RA2, KRT72, OR9Q1, CYP2R1, GHRH, CDH20, ITIH5, ME3, GAB3, DIO3, SH2D4B, TAFA3, ALDH5A1, BAGE, PTGIR, FGA, TDRD9

Column: OMCL2016-9816072.nxml--Gene_ID
Caption: and paracrine communication between cells. An overview of the altered cytokine expression is given (**Table 3**)  Expression (fold change compared to untreated control) of cytokines and growth factors with at least one significant modulation throughout the time course of plasma treatmentIL1AIL1BIL4IL5IL6IL8IL-9IL10IL-11IL16IL-17AIL17BIL17DIL-18BPIL17FIL19IL24IL31IL32IL33IL34IL36AIL36BIL37CSF2FGF2FGF5FGF6FGF9FGF14FGF18FGF21FGF22GAS1GAS2GDF11IGF1IGF2TGFB1TNFA
Genes (39): IL10, FGF9, IL37, CSF2, FGF6, IL36B, IL32, IL11, FGF22, IL31, IL16, IL17A, IL36A, GDF11, IL9, FGF18, TNF, IGF1, FGF21, IL24, TGFB1, IL5, GAS1, GAS2, CXCL8, IL33, FGF14, IL6, IL1A, FGF2, FGF5, IL17B, IL19, IL1B, IL17F, IGF2, IL4, IL34, IL17D
